Paper: PMC11990103
Gene lists read by software from the paper's tables and supplementary files (Rummagene). Names were converted to human gene symbols, whatever the organism studied; row order is not kept.

Column: molecules-30-01576.nxml-Table_5-Gene_Symbol
Genes (8): ATM GPX1 CDKN1A ATR BAX CAT SOD2 TP53
